Paper: PMC11698339
Source: Rummagene, which extracts columns of genes from supplementary tables. Genes are given as human symbols even where the study used another organism, and not in the table's order.

Column: pone.0314021.s002.xlsx-GSE146904-Unnamed_0; pone.0314021.s002.xlsx-GSE34095-Unnamed_0
Genes (14): SPARC, PCOLCE, EFEMP2, TGFBI, FSTL1, COL6A3, COL16A1, POSTN, COL5A1, COL3A1, COL5A2, COL1A2, SERPINH1, COL6A1
